Gene lists read by software from the paper's tables and supplementary files (Rummagene). Names were converted to human gene symbols, whatever the organism studied; row order is not kept.

Genes (8): PAK1, PAK2, RAB5C, RAC1, RAP1A, RASGRF2, RHOA, XYLT2
Column: 12864_2015_2341_MOESM8_ESM.xlsx-04014_Ras_signaling_pathway-Unnamed_6

Genes (21): CLNS1A, EEF1A1, EIF2B3, EIF2S1, EIF2S2, EIF2S3, EIF3A, EIF3B, EIF3C, EIF3D, EIF3G, EIF3H, EIF3I, EIF4E, EIF4EBP1, EIF4G1, KPNB1, MAGOH, NUP37, RAN, SEC13
Column: 12864_2015_2341_MOESM7_ESM.xlsx-03013_RNA_transport-Unnamed_6

Paper: PMC4702327
